Gene lists read by software from the paper's tables and supplementary files (Rummagene). Names were converted to human gene symbols, whatever the organism studied; row order is not kept.

Genes (12): AGTR1, CYBB, GAPDH, MMP10, MMP14, MMP2, NOX1, NOX4, NOX5, SOD1, SOD2, TIMP1
Column: antioxidants-13-01199.nxml-Table_1-Gene_Name

Paper: PMC11504164
